Paper: PMC8820466 (part 2 of 2)
Source: Rummagene, which extracts columns of genes from supplementary tables. Genes are given as human symbols even where the study used another organism, and not in the table's order.

Column: NIHMS1759623-supplement-Supplementary_Table_1.xlsx-RBD_binding_screen-TSS; NIHMS1759623-supplement-Supplementary_Table_1.xlsx-TFRC_screen-TSS
Genes (2016): DUSP11, PPP1R3A, NDUFB5, TNNC1, PADI1, CSNK1G2, HTR2B, ERBB2, SNU13, CACNB1, INSR, CHRNA4, GLRX2, PECR, TRPA1, CDK18, INPP5D, CA2, TLK2, PRKD1, PPM1E, EPM2A, P4HA2, MAPK8IP2, CD3E, KCNMB1, VRK1, PRKDC, BUB1B, PPFIA1, GABRB1, ALDH5A1, LCMT1, HRH2, PIP5K1B, ENPP2, PDK1, HS3ST3A1, IP6K1, PLA2G7, RIOK1, NEK8, PUDP, NDUFA7, SHMT2, NDUFB9, ACADSB, SERPIND1, PIK3R3, AK8, PTPRB, IMPA1, SLCO2B1, CDC42BPA, MASP2, ADH1C, KCNN3, GCDH, TRIB2, PLCL1, ROS1, GLUD1, SLC7A4, PTK6, HAL, FGF4, MCCC1, MAP2K7, PARK7, EIF2AK4, PDK3, LYZ, PRKCI, GPX1, ADAMTS5, EXTL2, SLC6A14, ALAS2, MAPK14, UCK1, HS3ST1, GZMB, AMT, MOCOS, GABRR3, CHRNA5, SCN2B, TLK1, HRH3, METAP1, COX7A1, HMGCL, CD4, COMTD1, DPP4, GP1BA, TRAPPC6A, PPP1R1B, PPP1R12B, TMPRSS15, SERPINB6, OXT, ALDH9A1, REG1A, PDE6H, IFNGR2, ENPEP, PLPPR2, PDC, PIP4K2C, KCNH7, DSTN, VDAC1, P2RY12, MMP19, CDKN2B, DNPEP, PLK4, SSB, GCGR, ADAM33, THNSL1, B4GALT2, SRC, RAB5A, LCTL, SULT1A1, SCPEP1, TNK1, TUFM, NPSR1, DBF4, GABBR2, DGKZ, MSRA, SPRYD3, SCTR, PFAS, CNKSR3, SUOX, HEXB, HTR1E, IARS1, CYC1, MINK1, CA1, CTH, NRIP1, PPP1R3C, AK4, CSNK1E, PCYT1A, AKR1B10, ACSS2, ADCK5, AK5, PDXK, GSTA2, IL2RB, LMTK2, ERBB3, SLC32A1, ITPK1, TSSK4, LCMT2, CAMK2D, PPIB, SLC25A18, GPX3, IRAK3, CAMKK2, BLK, DUSP19, FTH1, TRIM33, CASR, ACP1, NID1, ALPI, LTC4S, CHRNA2, PTPDC1, NARS1, JAK2, TYR, CHRNA7, PTPRO, RNASE3, S100P, TRIO, BUB1, VWF, CD1A, CTRB1, NSDHL, MAPKBP1, STK33, BACE1, PRDX6, PRKAG3, PPP1R12C, GIT1, PGK1, SLC13A2, DAPK3, ROCK2, MAN2A1, SMS, PGK2, KCNMB4, NDUFA1, KARS1, PTGR1, TRRAP, LHCGR, VRK2, PAK2, ETNK1, NAPB, GLDC, GSS, CCL8, NDUFS2, PTGS1, LCN9, TRAPPC3, GLRA2, NDUFV3, NME4, NDUFS4, PRAG1, MGST3, PPP2R5C, PDE7B, BTK, PIK3R1, SDSL, PLPP3, PPP1R3D, CASP7, IFNAR2, COX5B, C1QA, BDKRB2, AGXT, PPP2R3A, KCNJ3, EPRS1, GRIN3B, EPN1, KCNMA1, PANX1, CAMKV, OAT, CYGB, KCND2, DUSP16, HARS1, ERN1, NTRK1, SYNC, SOAT1, PHOSPHO2, INPP1, PTPRC, OGFOD1, YARS2, DUSP10, CP, DAO, TRDMT1, MTMR1, PTGER2, CHRM4, AMY2A, MAP3K2, QPCT, GRIA3, RFK, HINT1, AKAP14, NQO2, SIK1, RAMP1, NDUFB1, VDAC3, PROZ, TRAPPC6B, BRSK1, HIBCH, PTPRG, RETSAT, PKDCC, WNK2, ACCS, ABCC8, VARS1, PADI6, DUSP22, TFPI, HNMT, PNP, PIP4K2B, CDK11A, PRSS2, EIF2AK1, PYCR2, CINP, GUCY2D, NPY2R, LDHC, S100A7, DRD5, NDUFC2, PPP1R12A, MAP3K1, CHRNA6, ITGA2B, TLR2, GLIPR2, CDKN2D, GUCY2F, ADRB3, FTL, GLP2R, MGAM, MAP3K7, MTNR1B, CHM, INPP5K, GYG1, MERTK, SLC25A13, MTMR11, CHRM1, GABRG3, HLA-B, PPP2CA, MMAA, PPP1R37, DGKK, MB, SLC6A9, S100A2, DUSP15, NDUFB6, CHEK2, GIT2, TBCK, RIDA, MET, PRKD3, PTPN21, CSNK2B, PON1, COX7B, PCYT1B, GABRG1, KDM5D, DDAH2, SNX3, TBXA2R, CHRND, ADCK2, PNPO, NDUFA12, RPS6KA6, MAP4K4, CDK3, CBR1, AKAP4, FCGR3A, MAGI2, HAGH, PDIK1L, HBG1, HACD2, ITPKA, IDH3G, HIPK1, SUCLG1, RIOK2, CDK13, NDUFA11, GOT2, HPD, SPHK2, LIMK2, GSTT2, TRIB3, ATP2A1, CDC14B, CALR, FES, FOLR2, KCNJ5, KCNQ1, TRPM8, JAK3, GRK1, HIPK4, MAP2K5, PFKP, KDR, TPD52L3, MAP1A, IYD, BCKDK, SLC16A2, GLYAT, GABRA3, NNMT, TARS2, RNASE4, KYNU, FLT1, PDHA1, RDH5, SLC16A3, PTPN9, TNNC2, CAMLG, CSF2RB, NRGN, P2RY2, EIF2AK2, PPP1R3B, CD46, NR1I3, CACNA1C, TP53RK, PSTPIP1, ADH5, SLC1A1, ADORA2A, SLC22A6, NEK10, TOP1MT, PIP4K2A, C1QB, SULT1B1, PPP3R1, CALM1, IFNGR1, PRKAB1, MARK4, SMPD1, UQCRB, BCR, SSH3, SYTL4, SGK2, PRKCG, PEAK1, GSK3B, PTPN6, SYN1, CACNA1I, ROR1, PRKACG, MPRIP, MMACHC, KAT2A, SV2A, MYO1D, TGM2, CFL1, TTK, GLP1R, TRPM7, ALDH4A1, ACYP2, ELSPBP1, EPHA1, CRP, PRKCD, NT5C, GSTO2, WDSUB1, CTLA4, STK36, GRM2, NME2, MAP3K9, HGS, GSK3A, ALDH18A1, HTR1B, SLC7A3, P3H1, STRADA, CDK12, PPP2R2C, S100A13, SLC16A7, SLC7A9, PI4K2A, GABRA2, PPP1R7, RLBP1, UGT1A9, PFKFB1, PPM1F, TEK, PVR, MTFMT, TNIK, PIK3CD, COL2A1, GGPS1, P3H3, DHRS4, RBKS, CA3, CA4, MAT1A, ULK1, PYCR3, CLPS, ADRB2, INS, DECR1, EPHX2, SPHK1, ADCK1, PDE11A, CCR5, CSK, PTPN12, TAT, AKAP7, TUBA1B, SEPSECS, KCNK3, IKBKG, RTCA, MMP12, STKLD1, CDK19, DOLPP1, SHARPIN, PRKACA, ASRGL1, RAMP3, ASPA, PRLR, AKAP10, PIPOX, TK2, SLC22A4, LIPJ, PDE3A, KYAT1, CES1, PTH, MYLK2, DAPK1, CYP2C9, MST1R, STK39, BRDT, MAPKAPK5, ANKK1, MAP3K12, CYP2D6, RAB7A, CDK2, ACOX1, RYK, RPIA, CDK10, MAP4K5, MR1, LHPP, NME5, TRAPPC4, HK3, TRIM24, PTPN4, MTOR, PDK4, NDUFA8, NOXO1, PARP15, ISG20, EPHB1, CDK14, CDH5, GALM, TSSK3, MAST2, WNK4, GLUL, PFKFB4, MAPK8, GABRB2, MMP3, BHMT2, PRKAR1A, NEU1, EPHA7, IGFBP7, PTPN2, MMP7, STK16, EEA1, SLC16A8, SULT2A1, GABRQ, SLC25A5, GABRA6, SIRPA, ECE1, CTSH, P4HTM, TESK1, APCS, SLC1A2, CLCN2, PDE3B, GCAT, NGB, DUSP2, ANXA5, PAK4, RDH8, PRKAG1, PMP2, ARL5B, PHYH, PPP3CC, PKLR, NDUFA6, OBSCN, SRPK1, GSTK1, PIK3C2B, TXNDC12, CDC7, FST, CDC42BPG, B4GALT4, ACE2, NNT, NMNAT1, PDPR, KCNJ11, SLC5A6, NR3C2, AKT3, UGT3A1, COX5A, RXRA, ACACA, HUNK, DGKB, TNFSF13B, GAD1, CASK, SLC1A4, NIM1K, SIGLEC1, F13A1, RABGGTA, PDXP, SIGLEC7, GART, IRAK2, PPP1R3F, PRKCE, MAK, IDE, IL6R, YES1, GRK6, PTPN14, IL3RA, STK11IP, NEK1, ATP8A1, NEK5, AURKA, SLC25A15, DUSP12, PPIC, LRRK2, ACVR2B, LY96, CROT, ODC1, UCK2, ULK3, PI4KA, SUCLG2, CHRNB4, CRPPA, PPP1R42, ACVR2A, ACSL1, KCNN4, PRKRA, NRBP2, MAGI3, CA12, DRD4, BMPR1B, TEX14, B4GALT1, NGF, PLA2G2E, PTGIR, BMPR1A, GSR, SCYL2, NDUFA10, DGKG, SAXO4, SLC12A2, ACVR1, HSD17B6, UGCG, CMAS, ENOPH1, SLC7A1, TNS2, INPP5A, CTNS, FLT4, OAZ2, HADHA, NEK6, DDR2, PRSS8, GNMT, MAP3K5, PPP3CA, PRNP, GPX2, LYN, NT5C2, CHKA, SGPL1, CD55, PPP1R14D, CPB1, RPS6KC1, PNMT, CERK, CMPK1, WARS2, PVALB, SBF2, DCLK2, SPINK6, F9, HSD17B11, C17orf75, RPS6KA3, IARS2, TACR1, NEK4, CTDSP2, TRAPPC5, STK17A, PPP2R2A, CPE, PPM1D, FARS2, KRT12, SLC7A8, TWF2, KCNQ2, ALDH3B1, LGALS2, PIM2, MTAP, TYROBP, AXL, GLUD2, SEC14L2, CAVIN4, TTBK1, HMGCR, CDC42BPB, PPM1M, SCGB1A1, NME3, PTPRJ, COMP, TESK2, DDC, PLEKHA1, CD1D, MTMR14, MAST3, NDUFAB1, ACADS, S100G, SCNN1A, CLC, SHMT1, LDHAL6B, SCYL3, SERPINC1, MAPKAPK3, GLRB, F7, PTEN, PRPS1L1, RPS6KL1, SI, CACNG1, CAMK2B, COX6A2, EPX, PPP1R13B, CA13, PIP5K1A, PPP1R2, HCRT, HTR2C, PPAT, GABRA5, GNE, TSPO, PGD, ADORA1, RYR1, MMUT, AKR1B1, LARS2, GK, GRID2, ENPP1, PPP1CC, CDK5R2, FPR1, PPP1R1A, ZAP70, GLYATL2, AANAT, ALDH3A2, PRKAB2, NUAK1, FRK, ERBB4, SYT2, AKAP13, UCKL1, GPT2, CLPP, PCTP, EGLN1, MAP3K10, NAGK, GLA, COX8A, PADI4, GNPDA1, BMX, PTPN5, PPP1R9A, PFN1, PTK2B, AASS, GRIN1, PTS, GCK, GNB1, SPR, LGSN, AK7, EPHB6, POR, DUSP18, NDUFB3, ADRA1D, GADL1, GAK, HASPIN, DARS1, TRAPPC1, EIF2AK3, ADSS1, CUBN, DYRK2, OGDH, CDK16, CEACAM5, FARSB, NMT1, PCK1, NT5M, PPP1R8, PPP1R26, SNAP25, PPP2R1B, CHRNA3, LMAN1, ZMYND8, ALPG, ACAD8, SDHA, PFN2, NME7, MARK1, GABRG2, AKR1A1, LSM6, CEL, PPTC7, AURKAIP1, MTMR12, PTPN11, EPHB2, CD3G, CYP2C18, PLAUR, MUSK, CCT3, CHIT1, GAD2, CAMK1D, ADRA2B, PRKG2, PPP1R9B, GRK5, PPM1B, PTGER3, MAT2A, PTPMT1, PITPNA, HTR1A, CDK4, SCYL1, PPIA, RABGGTB, SLC16A5, RDX, AVPR1B, EPHA6, RCVRN, CDK17, EARS2, CD80, STK10, NPPB, CYB5B, STK40, SUCNR1, PPM1L, C5, GRIN2C, NAGPA, CYP2C8, MME, AMY2B, FDX1, PRX, PDE10A, KCNK6, MAPK9, PIK3C3, PACSIN2, MTMR7, AHCY, DYRK1B, VKORC1, TSSK1B, PACSIN3, GGCX, SIK3, DGKE, JAKMIP1, CAPN1, PPIH, PTPRM, PSKH1, SSTR2, ELP1, SCN5A, ISYNA1, PLOD1, IGSF10, MARCKS, TUBA4A, UGDH, SMPD4, GM2A, PARS2, OXSR1, NARS2, PPT1, VRK3, GCA, MTM1, POMC, PANK2, GRIA2, PTK7, KSR2, PDE9A, PAEP, G6PC1, PTP4A1, PHOSPHO1, SKP2, BCAT2, ARHGAP26, LATS2, CRH, PBK, PNLIPRP2, GRIA1, RNASEL, ARPC4, CHRNG, ARSA, HPRT1, GK2, PPIG, RNGTT, ATP1A1, RAB8B, MAPK8IP3, STK25, ACAN, WHR1, AK2, HPGDS, CDC25A, SMOX, PMVK, MAPK6, SLC25A2, RPS6KA4, CRYBB1, C1S, SOAT2, NADSYN1, PPME1, STYK1, IKBKB, IP6K3, PTPN23, LIPA, ABCC9, CKB, MAP4K1, AURKC, AKAP1, SLC6A1, KCNC4, GABRD, CAMK2A, KIDINS220, ARF1, TNFSF11, NEK11, B4GALT3, PPP2R3B, PXK, CYB5A, ART1, PTGER1, TFF2, CILK1, ERN2, PICK1, SLC13A1, PDGFRB, BAIAP2L1, NMRAL1, FAH, GMPR, CDK8, PTPN1, MAP3K4, STK26, RAF1, MTMR10, P3H2, LCT, SCN4A, HSD17B8, GLTP, CLEC3B, GRID1, TPMT, GSTM4, GUK1, RPS6KA2, ADH4, SLC22A8, CS, CHRNA9, PPEF1, TRPM6, HPX, PAPSS1, GNLY, CDO1, SLC38A3, SLC12A3, SSH2, ULK4, AKAP8, PDK2, PI4KB, PDP1, CPS1, CUTA, IP6K2, AAK1, BRD3, SIGMAR1, SCNN1G, PDP2, SLC6A7, ADRB1, ELANE, AK1, SRPK3, IDH3B, MTRR, VKORC1L1, ME3, PPP2R2D, ACTR2, MMP28, LMTK3, ADRA1B, PRG2, ABCC2, CAMK2G, PTK2, ARPC5, MAP2K4, DARS2, CAVIN3, SPHKAP, MGST2, ADH1B, MAPK10, IRGC, ATP5F1C, SCN9A, GRK2, PTDSS2, M6PR, MADD, NPC1L1, F2R, S100B, LIPT1, CACNA2D1, PTPRA, NDUFA2, PNKP, AURKB, KIF1A, MAP4K3, F5, SBF1, TPSB2, WARS1, ALPK1, MYLK4, CNR2, OPRK1, PDE8B, ARL1, SLC1A7, RSKR, UHMK1, PIK3CB, ALOX5, PANK3, PTPRR, STK3, NEK9, BGLAP, PADI3, MMP10, MTMR2, TGFBR2, SLC22A11, GALE, CTSF, LTA, TK1, SELE, ALAS1, ITPKB, SAR1B, TLR8, VAMP1, ITPKC, ALDH1A2, AADACL2, DUT, TLL2, NUCKS1, DHFR2, PLPBP, MAPK4, RIPK2, ATP2C1, PPEF2, APOE, PTPN22, NEDD8-MDP1, FABP6, KCNN2, KIT, PAK3, NTSR2, GNGT1, GDI1, NDUFS3, MAP4K2, SCARB1, COXFA4L2, C1QC, DGKI, PRKCH, TIE1, MAP3K6, STK31, CDKL5, STRADB, TAOK1, VDAC2, EN2, RXRB, PIP5KL1, RDH12, AKT1, MTR, AVPR1A, OGFOD2, SDS, ACAT2, DAPK2, SLC7A2, PLOD3, ACOT13, KCNQ3, HMGCS1, RBP1, PTGIS, ACP2, NCAN, MAP2K3, PHKG2, CPO, CAMK2N1, SLC6A2, TAP1, DCPS, MAP3K20, INSRR, STK38L, SLC6A3, GP9, TARS1, EFNB2, CHRNB3, CTDNEP1, PIM3, C3, PNLIP, CTSK, SLC6A8, SLC7A11, LIAS, APRT, CD247, ST14, MMP24, NR1H2, ADORA2B, PPP1R10, RDH14, PHKB, LTA4H, PLIN3, ETNK2, MAPK7, ACVR1C, PPP1R14C, NPR3, TREM1, GPR18, CSNK1A1L, AKAP11, TSSK2, HCK, CHRNA1, DGUOK, CDKN1C, PIK3R4, SLC19A3, AKT2, LRRK1, RENBP, OXCT2, CHRNB2, HAO1, PIGA, SHPK, AMHR2, EEF2K, FADS1, ARF4, GABRP, DUSP21, STK32B, TAOK2, MAPK15, KIF3B, AKAP8L, CYTH3, SLC12A7, CDKN1B, CTDSPL, RNASE2, F10, DSTYK, PADI2, EPHA3, HSD11B2, PLK3, OPRD1, HTR2A, HIBADH, CDKN3, MASTL, PSAT1, PAK5, CRAT, STK24, CA6, RBP3, PRKCQ, SDF2, XYLB, GAA, EDA, SLC16A4, CA5B, ITGAL, DLAT, DGKD, SLC25A4, CD3D, LPL, DBH, LCK, MMP8, TEC, EPHA2, DCLK3, MAP3K3, CELA2A, CA7, CLPB, DNASE1, AARS1, PTH1R, FN3KRP, AFG3L2, TUBA8, SCNN1B, PAH, MMP1, FGFR1, SAA1, LSS, HDC, SELP, PI4K2B, ALPK3, BAG1, FOLH1, FCGR3B, PTDSS1, SRR, PRKCB, RAB9A, ACSL4, FYN, SOD1, GRM8, DRD2, SEC14L3, SLC16A6, S100A4, CSNK2A2, MYO3A, SGPP1, SPTBN1, G6PC2, KCNN1, TPTE, DHCR7, MTMR9, IRAK1BP1, MTMR3, VAMP2, TAB2, SST, TGFBR1, GLS2, HLA-A, TSSK6, MAP3K8, FGFR3, PPIF, NUAK2, PDF, TYRO3, STMN4, HTR7, SORCS3, GSTA3, ASS1, GABRB3, SLK, DTYMK, PPBP, UQCRQ, ILK, PPP1R21, PPARD, MAN1A1, CIT, SMG1, HK2, LDHAL6A, NTRK3, FGGY, MAP2K1, KCNJ12, ACP3, PTPRS, PASK, GRIK4, CDKL2, MS4A2, NR1I2, FPGS, TAF1L, CA11, PPP4C, CTDP1, PPP1R3G, PIKFYVE, GRK4, SCN4B, PPP2R5A, PPP2R5E, EHHADH, FGB, FGA, OTC, SLC18A1, NAGLU, OAS1, MAPK11, CDK5, EPHA4, MOK, PRKX, PLOD2, CLPX, DLD, WNK1, HRH4, PIK3R5, DYRK3, CYP4A11, DCXR, BPI, PINK1, SERPINB3, CD33, HIPK2, PRKCA, CAMP, LRP1, LRAT, STK17B, KLK6, FGG, NDUFB7, SBK1, ELOVL4, SH3KBP1, CDC14A, MAP3K15, EPHA5, RARRES1, PIK3C2G, CACNA2D2, GLRA1, CHRM2, FLT3LG, ANXA2, MUC2, BMPR2, OPRM1, GPD1, PCBD1, PLPP1, CDK5R1, MAP2K6, CSNK2A1, MC2R, PSTPIP2, RIOK3, PTPRH, NDUFS6, CLK2, GRIK5, TUBA3C, CALM2, SCN1B, CPT2, GABRR1, LPA, PYCR1, FSHR, CDC25C, SLC13A3, HTR4, PLEKHA4, FGR, DMPK, PTP4A3, MAOB, COQ8B, INPP5E, CYTH2, GRIK3, CACNA1B, PIK3CG, GKAP1, NAGA, MGST1, PDLIM5, PREP, PANK4, TRIB1, GRIN3A, FCER1A, CDC25B, SIRT3, ZC3HC1, THAP12, NEK7, FBP2, DOK1, CA8, RIPK3, HLA-DRB1, TLR7, FCSK, HLA-DQA2, MATK, PDE7A, ALDH3A1, PNCK, MAN1B1, GNG2, DUSP3, TPI1, FBP1, CA5A, RSL24D1, STK32A, PAICS, CSAD, F11, GABRA4, GABRA1, LATS1, PRKAR2A, TYK2, PDHB, INPPL1, KCNE1, PLPP2, QDPR, CBS, NDUFB10, NDUFA5, ATP5F1B, CDKL1, SSTR1, ERO1B, ACY1, RIPK4, DGKA, PIP5K1C, MAPK3, PHKA2, MTMR8, PTPA, ATOX1, SPTLC3, CHKB, ETFDH, KIF5B, PTP4A2, G6PC3, PHPT1, RPS6KA5, MYH14, MCCC2, TPH1, GLRA3, KSR1, HTR1D, CFB, CA9, HSPG2, PPP5C, RPS6KB2, SLC3A1, TST, PHKA1, PRKAR2B, BRSK2, TRPV1, VTN, CFTR, DYRK4, NPR2, NMNAT3, LTF, PKMYT1, PTPRF, SQLE, AKAP5, PPA1, PPP1R15B, SBK2, NFS1, DAPP1, CSNK1D, COX7C, UQCR10, KCND3, PHGDH, HCN2, MMP16, GALK1, ATP6V1B2, UROD, DDX39B, PRP4K, AKAP9, ATM, BLVRB, MMAB, SCN3A, ITK, TNNI3, CAMK1, PTPN3, MMP13, REN, MMP17, MINPP1, TBXAS1, PTPN7, SLC6A5, KCNK2, MTNR1A, SLC6A4, SLC25A22, ACVR1B, NEK3, MAPK12, CYB5R1, CIB2, LAT, PFKFB3, STK35, FAAH, LAMTOR3, ATP6V1A, SUCLA2, BHMT, SNRK, INPP5J, HADH, BRAF, GRK7, ATR, NLK, LARS1, ACVRL1, PAPOLA, MBL2, SLC25A12, IRAK4, ZFY, GAPDHS, ABCE1, SLC25A20, EGLN3, CARTPT, GPX7, CA10, TPSAB1, JAK1, SLC22A5, GMDS, P4HA1, CXCL10, CTSG, PIM1, MMP27, GSTA5, PIK3CA, CACNA1D, MTMR6, PROS1, GUCY2C, CACNA1S, ARPC1B, AGTR2, PHKG1, HACD1, CLK4, PIP, ARL3, EPHB3, DDAH1, MELK, AGTR1, CHUK, SRMS, FN3K, WNK3, GLS, CMA1, CCKAR, GET3, PDE6G, PPP1R16B, ALDH1B1, TUBB1, PPP4R1, AGXT2, FNTB, MYL6B, DHRS11, GCSH, CYSLTR1, YARS1, GRK3, CHRNE, EPHB4, SLC2A2, NDUFV2, MAP3K19, SLC18A2, CDK9, ADRA2A, PTPRZ1, NUDT9, GOT1, ROCK1, GFER, GSTO1, NDUFS8, DNTT, SCN2A, MS4A1, CHIA, MAPKAPK2, CSF1R, METAP2, MMP11, GCH1, KCNMB3, MVK, MOS, PPP1R11, PPP1CB, CNKSR1, SPIRE2, PGAM2, SLC25A29, THRA, CDK20, CKS2, CYP3A5, SLC25A10, LGALS9, PGGT1B, GPX8, CSNK1G3, PTGR2, PRKAA1, DUSP6, PKN3, KCNK1, ADRA1A, GRIK2, F2, CDC42SE2, HSD17B10, TPK1, MAP3K14, CAPNS1, ALK, SACM1L, NISCH, ROR2, AKAP6, GLRX, S100A11, FCER1G, ITPA, CDK1, NEK2, ACAT1, ATP6V1C1, ASGR2, CAMKK1, ITGA4, CKMT2, ANXA3, ALDH1L1, CPD, P4HB, FCRL2, NRBP1, AK3, SNAP23, AZGP1, SLC19A2, COQ8A, GABRR2, HTR6, STYXL1, DRD3, PPM1A, DCD, CACNA1A, UBC, CPA1, CXCR1, TSKS, ME2, AVPR2, SLC23A1, CRYZ, MAPK1, KCNA1, NDUFB4, FGFR2, ESD, PRDX5, PYGL, FASTK, PPFIA4, PTPRN, OPLAH, DHPS, NR1H4, DCK, NDUFS1, NCOA5, PCSK1, SKP1, FDXR, ACP6, PKIA, PLAU, CFD, PRKAA2, CANT1, KCNJ8, FNTA, C1R, DUSP23, TMLHE, RAMP2, OXCT1, PKN2, CDK7, LCN2, CLK1, MLKL, SLC9A1, PFKFB2, FGFR4, TBK1, LTK, GNRHR, PPP1R14A, CAMK4, PYGM, BPHL, CHEK1, ACSL3, EPHA8, KRT7, KCNH6, NPR1, GFUS, GRIN2D, PTGDR, DUSP8, CDA, KCNJ6, ABCG1, BMP2K, AARS2, SLC1A6, GK5, CHD1, MMP25, C8G, CHRNB1, PDHA2, BST1, PLK1, HIF1AN, GPX5, CD209, PDXDC1, STK38, CHRM5, TAF1, ARAF, MYO3B, TWF1, KAT5, PSKH2, HAO2, PKIG, KYAT3, SEC14L4, PTPN13, CTSV, UGP2, OXTR, SNRPA, CD52, NTRK2, EGFR, CTDSP1, DRD1, MAP2K2, ADRA2C, DCTD, CSNK1A1, SORD, PPP3CB, CDKN1A, CSNK1G1, MED1, TRIM28, NME6, ALLC, GABRE, MTTP, SFTPD, PRDX2, RPS6KB1, PLA2G2D, TCN1, PGA3, FLT3, SPTLC1, ULK2, UPP1, LIPF, PPP2CB, GUSB, AADAT, PCSK2, NMT2, KCNA4, IKBKE, RALA, ILKAP, PPP6C, TTBK2, PSAP, PDPK1, KCNJ1, NDST1, FARSA, CTSS, SPTLC2, SIK2, NRK, LAP3, PCMT1, FECH, CNR1, CSF2RA, CA14, RXRG, UAP1, WEE1, KHK, SIRPD, DPH5
